Source: Rummagene, which extracts columns of genes from supplementary tables. Genes are given as human symbols even where the study used another organism, and not in the table's order.

Genes (998): AAGAB AAR2 ABCB10 ABCF2 ABHD17A ABHD6 ABL1 ACACA ACOT11 ACTB ACVR2A ADAM17 ADAM23 ADAMTS15 ADAT1 ADGRA2 ADGRB1 ADGRL2 ADNP AFF1 AFF4 AGPAT3 AGRN AGTRAP AKTIP ALG10 ALKBH1 AMBRA1 AMER1 ANAPC7 ANGPTL4 ANKRD10 ANKRD11 ANKRD28 ANKRD6 APC APCDD1 ARCN1 ARHGAP12 ARHGAP17 ARHGAP27 ARHGAP35 ARHGAP5 ARHGAP6 ARHGEF12 ARHGEF3 ARHGEF7 ARID3A ARID4B ARID5B ARL4C ARMC6 ARRDC3 ARRDC4 ARSI ASAP1 ASB7 ASH1L ASXL1 ASXL2 ATAD2B ATF3 ATF7IP ATG5 ATL2 ATM ATMIN ATP2B1 ATP2B4 ATP6V0D1 AUTS2 AXIN1 AZI2 B3GNT2 B3GNT7 B3GNT9 B4GALT2 B4GALT4 B4GALT5 B4GALT6 BAG3 BANP BARD1 BAZ1B BBX BCL2L13 BCL9 BEGAIN BEND3 BEND4 BET1L BIRC6 BLCAP BLTP2 BLTP3A BMF BMI1 BMP2K BMPR1A BMS1 BRAP BRCA2 BRD2 BRF2 BRI3BP BRWD3 BSDC1 BTBD6 BTBD9 BTG1 BTG2 C10orf88 C1GALT1 C1orf52 C2CD2 C3orf38 C5orf24 CACFD1 CACHD1 CACNA1D CACNA2D1 CACTIN CAMK1D CAMSAP1 CAPRIN1 CARF CARS1 CBFA2T2 CBLB CBX1 CCDC127 CCDC43 CCDC71 CCDC92 CCNF CCNJL CDC23 CDC25A CDC42BPA CDC7 CDCP1 CDH6 CDK19 CDPF1 CDR2 CDV3 CECR2 CELF5 CENPL CENPM CEP19 CEP250 CEP350 CEP57 CEP85 CERS5 CHCHD4 CHD2 CHD7 CHD9 CHRAC1 CHST10 CHST8 CHTF8 CITED2 CLCC1 CLCN5 CLIP2 CLMP CLN8 CLSTN1 CMTM4 CNGA3 CNNM2 CNOT2 CNOT9 CNST COG4 COL5A1 COL6A2 COMMD5 CORO1C CPSF2 CREB1 CREM CRK CRKL CSNK1D CSNK1G1 CSRNP2 CTBP1 CTDSPL CTNND1 CTTNBP2NL CUEDC1 CUL4B CUL5 DAB2IP DAG1 DAGLA DAZAP1 DBR1 DCAF7 DCBLD2 DCUN1D3 DDX17 DDX23 DDX42 DDX47 DDX49 DDX55 DDX6 DEDD DEF6 DEGS1 DENND1B DENND5A DHRS3 DIDO1 DLC1 DLG5 DLGAP4 DMTF1 DNAJB12 DNAJB9 DNAJC1 DNAJC10 DNAJC16 DOLPP1 DOT1L DPH2 DPP8 DUSP10 DUSP4 DYM DYRK1A DYRK2 E4F1 ECHDC1 EDC3 EDEM3 EEF1AKMT1 EFR3B EGFR EGLN1 EGR1 EHD4 EHMT1 EIF1B EIF2AK3 EIF2B1 EIF4ENIF1 EIF5B ELF1 ELF2 ELK4 ELL ELMO1 ELP3 EME1 EML4 ENC1 EOMES EPB41L1 EPHA4 EPHB2 EPHB3 ERBIN ERCC4 ERCC6 ERGIC2 ERLIN1 ERRFI1 ETS2 ETV3 EVA1B EXOC5 EXTL3 F2RL1 FAAP24 FAM114A2 FAM135A FAM171A1 FAM20B FAM217B FAM53A FAM78B FAM8A1 FASN FBXL15 FBXO22 FBXO28 FBXO42 FBXO45 FBXW2 FBXW5 FBXW7 FEM1A FEM1B FEN1 FGF10 FGF3 FGFR3 FICD FKBP8 FLRT2 FOXA2 FOXJ1 FOXM1 FOXO1 FOXO3 FOXRED2 FRS2 FUNDC1 FUT9 FYN FZD1 FZD7 G3BP1 G3BP2 GAB1 GABPB1 GALNT2 GATA4 GATAD2A GEMIN5 GGACT GINS1 GINS3 GJA1 GLCCI1 GLG1 GLI2 GLT8D1 GLUL GLYCTK GLYR1 GMEB1 GMEB2 GNA13 GNAZ GNB1L GOLT1B GORAB GORASP1 GPATCH2 GPC1 GPN1 GPR107 GPRC5B GPSM2 GRB10 GREM1 GRK3 GRK6 GTF2E1 GTF3C4 GUSB HDAC4 HEATR6 HEY1 HIC1 HIC2 HINFP HIP1 HK1 HMG20A HMGXB3 HNRNPU HPS6 HS2ST1 HS6ST1 HSPA13 HSPH1 HUNK ID2 IER5 IFNAR1 IFNGR1 IGF1R IGF2R IGSF3 IKBIP IL6ST IMMT ING2 ING3 INPP5D IP6K1 IP6K2 IPMK IPO9 IRAK2 IREB2 ISCA1 ISLR2 ITFG2 ITPKA JADE1 JADE3 JAG2 JAM3 JMJD4 JMJD6 JMY KANSL1 KATNBL1 KBTBD8 KCNG1 KCNK5 KCTD15 KCTD20 KCTD6 KDM2A KDM2B KDM4B KDM5A KIAA1217 KIF13A KIF1B KIF21B KLF10 KLHDC10 KLHL12 KLHL18 KLHL2 KLHL42 KMT2E KMT5B KPNA3 KPNA6 KXD1 LACTB LAMC1 LARGE1 LARP1 LARP4B LCA5 LDLRAD3 LEMD2 LEMD3 LGALSL LHFPL2 LIFR LIN54 LINS1 LOXL2 LPAR1 LRIG2 LRIG3 LRP4 LRP6 LRRC1 LRRC41 LRRC42 LRRC8B LSG1 LYN MAFG MAGI3 MAK16 MANBA MANEA MAP3K1 MAP3K3 MAP3K9 MAPK1IP1L MAPK8IP3 MAPK9 MAPKAPK3 MAST2 MATCAP1 MBNL1 MBP MBTD1 MBTPS1 MCL1 MDFIC MDM2 MED1 MED13L MED7 MEGF9 METTL16 MEX3D MFAP3 MGAT5 MIMS1 MINPP1 MLLT3 MMP15 MMP24 MNT MOB2 MPG MRGBP MRM2 MRPL10 MRPL46 MRPL53 MRS2 MSX2 MTA1 MTDH MTF1 MTFR1L MTG2 MTIF3 MTMR10 MTMR12 MUL1 MYBBP1A MYC MYCL MYO9A MYO9B NAA25 NAB1 NAGPA NAIF1 NATD1 NAV2 NCBP3 NCEH1 NCLN NCOA1 NCOA7 NCOR2 NDST1 NEFH NEO1 NET1 NEU3 NFATC3 NFKB1 NFRKB NHERF1 NISCH NKIRAS1 NKRF NMT1 NOCT NOG NOL6 NOTCH1 NOTCH2 NPC2 NPEPPS NRBF2 NRG4 NRIP1 NRP2 NSRP1 NUAK1 NUBP2 NUDT1 NUFIP2 NUP50 NUP98 OGFRL1 OGT OLFM1 ORAI1 ORC2 OSBPL8 OTUD3 OTUD4 OTUD7B OXSR1 PACS2 PAFAH1B2 PAG1 PALD1 PAQR8 PARD3 PARD6B PARD6G PARK7 PCDH1 PCGF2 PCIF1 PCMTD1 PCYT1A PDCL PDGFRA PDK4 PDPK1 PDZD8 PEAK1 PELI2 PES1 PEX14 PGPEP1 PHAX PHF12 PHF13 PHOSPHO1 PIAS1 PIAS2 PIAS4 PID1 PIGB PIGK PIGO PIGQ PIGS PIK3C2A PIK3CA PIK3CD PIK3R1 PIK3R4 PIM1 PIP4K2A PISD PITX2 PKNOX1 PLA2G15 PLAGL2 PLEKHA2 PLEKHF1 PLEKHG1 PLEKHM1 PLEKHO1 PLOD1 PLXNA1 PLXNB3 PNN POGZ POLDIP3 POLE3 POP5 POU2F1 PPIP5K1 PPM1L PPP1R3B PPP3CB PPP4R1 PPP4R2 PPTC7 PRDM15 PRDM4 PREX1 PRICKLE1 PRKDC PRKRIP1 PRR5 PRR5L PRRC2B PRRC2C PRSS35 PTDSS2 PTGFRN PTK2 PURA PWP1 PYM1 QKI R3HDM1 RAB11FIP3 RAB11FIP4 RAB21 RAB30 RAB31 RAB35 RAB8A RABEP1 RABL6 RAF1 RALBP1 RALGPS1 RALGPS2 RAPGEF1 RAPH1 RBM15 RBM15B RBM33 RBPJ RBSN RCOR1 RCOR3 RERE RFFL RFX2 RFX7 RGP1 RGS19 RHBDF1 RHOB RHOBTB2 RHOQ RHOU RIC1 RIMKLB RIMOC1 RIPK1 RIPK4 RIT1 RMP64 RND3 RNF103 RNF111 RNF145 RNF169 RNF2 RNF24 RNF26 RNF8 RNGTT ROCK2 ROR2 RORA RPAP1 RPS19BP1 RPTOR RPUSD1 RRAGC RREB1 RRP12 RRP1B RUNX1T1 RXRA S1PR3 SALL1 SAMD8 SAMTOR SAP30L SAR1A SASH1 SATB1 SBK1 SCAF11 SCAF8 SCPEP1 SCYL2 SCYL3 SDC1 SDC4 SDF2L1 SECISBP2L SEMA3A SEMA4D SEMA6A SEMA6B SENP6 SENP8 SEPSECS SERTAD2 SETD3 SETD6 SFN SFRP1 SFXN5 SGK1 SGMS1 SGTA SH3PXD2A SH3PXD2B SH3RF1 SH3TC1 SHISA2 SHQ1 SHROOM2 SHROOM4 SIAH1 SIK1 SIK2 SKIL SLC16A3 SLC16A6 SLC22A23 SLC25A25 SLC25A36 SLC25A37 SLC26A2 SLC30A4 SLC30A6 SLC30A7 SLC31A1 SLC35E3 SLC38A2 SLC39A14 SLC39A3 SLC43A2 SLIRP SLIT2 SLX4 SMAD1 SMAD3 SMCR8 SMIM12 SMPDL3B SNIP1 SNN SNW1 SNX21 SNX33 SOS1 SOX13 SOX2 SPCS1 SPDL1 SPECC1L SPIRE1 SPRED1 SPSB1 SPSB3 SPTLC2 SRC SRGAP3 SRPK1 SRXN1 SS18 SSBP3 ST3GAL3 STAM STARD8 STC2 STK10 STK38 STK38L STK40 SUDS3 SUPT6H SUPV3L1 SURF6 SUSD6 SYNJ2 SYS1 SZRD1 SZT2 TAB1 TAB2 TADA3 TAF2 TAF5 TAF5L TANC2 TBC1D1 TBC1D16 TBC1D20 TBC1D2B TBC1D5 TBL1X TBL1XR1 TBPL1 TBX3 TCEANC2 TCTN1 TENM3 TFB1M TFDP2 TFIP11 TGFBR3 TGFBRAP1 THBS1 THRAP3 TICRR TJP2 TLN1 TM2D2 TM7SF3 TMCC1 TMED8 TMEM121 TMEM131 TMEM37 TMPO TNFAIP1 TNFRSF19 TNFRSF1A TNRC6B TNRC6C TNS3 TOB2 TOE1 TOR1A TOR2A TOR4A TP53BP2 TP73 TPGS1 TPRA1 TRABD TRAK1 TRAK2 TRIB1 TRIM2 TRIO TRPC4AP TRUB1 TRUB2 TSC22D2 TSKU TSPAN14 TSSC4 TSTD2 TTC33 TTC9 TTL TULP3 TWIST1 TWSG1 TXNDC11 TXNDC15 UBE2H UBE2Q1 UBE2Z UBE4A UBIAD1 UBN2 UBTD2 UBTF UBXN2A UBXN7 UNC119B UQCC1 URB2 USF3 USO1 USP25 USP34 USP37 USP46 USP47 USP53 UVRAG VEGFA VKORC1L1 VPS35 WARS2 WBP1L WBP4 WDFY2 WDFY3 WDR20 WDR55 WDR6 WDR82 WDR91 WDTC1 WEE1 WNT11 WNT6 WNT7B WRNIP1 WSB1 WTAP WWC1 XPC XPR1 XYLT2 YAP1 YDJC YES1 YPEL2 YPEL5 YTHDF3 YWHAG ZBTB14 ZBTB21 ZBTB34 ZBTB35 ZBTB37 ZBTB38 ZBTB41 ZBTB43 ZBTB49 ZBTB8A ZC3H10 ZC3H11A ZDHHC3 ZDHHC7 ZFHX3 ZFP36L1 ZHX3 ZIC3 ZMIZ1 ZMYND19 ZNF148 ZNF292 ZNF362 ZNF462 ZNF507 ZNF512B ZNF518A ZNF518B ZNF592 ZNF598 ZNF652 ZNF704 ZNF750 ZNF777 ZNF800 ZNF821 ZNF827 ZNRF2 ZRANB1 ZSWIM5
Column: supp_079615.123_Supplemental_Data_S2.xlsx-CONS_CHICK_m6A_3UTR-Unnamed_3
Caption: Supplemental Material

Genes (134): ABHD17A ACACA ADAM17 ADGRA2 ADGRB1 ADGRL2 AKTIP ALKBH1 AMER1 ARHGAP35 ASAP1 ATG5 B3GNT4 BEND4 BMS1 BRD2 BRI3BP CARF CARS1 CBFA2T2 CDK19 CELF5 CEP85 CERS5 CLMP CMTM4 CNOT9 CNST CORO1C CREM CSNK2A1 DCAF7 DIDO1 DUSP4 DYRK1A ECHDC1 EDC3 EEF1AKMT1 ERBIN ERCC4 ERF EXOC5 FAM114A2 FAM171A1 FAM53A FEN1 FOXO1 GABPB2 GGACT GLYR1 GORAB GPATCH2 GPC1 GPN1 GRK3 GUSB HINFP HK1 HMGXB3 HNRNPU HSPA13 IKBIP IP6K2 ISCA1 ITPKA JADE1 JADE3 JMJD6 KCTD11 KDM2A KDM2B KDM4B KLHL42 KMT2E LARGE1 LARP4B LINS1 MAGI3 MAK16 MED1 MED13L METTL16 MEX3D MINPP1 MRM2 MRS2 MTG2 MTMR12 MUL1 NAA25 NAIF1 NCEH1 NRP2 NSRP1 ORC2 OSR1 PALD1 PARK7 PCDH1 PCIF1 PGBD3 PHAX PID1 PIP4K2A PLA2G15 PLEKHA2 PLXNA1 PPIP5K1 PRRC2B PTDSS2 PURB PYM1 RALGPS1 RBM33 RBSN RFX7 RGS19 RIC1 RPS19BP1 RREB1 S1PR3 SCAF8 SDC4 SEMA6B SGK1 SH3PXD2A SH3RF1 SHROOM2 SIK2 SLC22A23 SLC30A7 SLX4 SNW1 SNX33
Column: supp_079615.123_Supplemental_Data_S2.xlsx-CONS_CHICK_m6A_3UTR-Unnamed_7
Caption: Supplemental Material

Genes (23): ACTB APC ARHGAP35 ARHGEF12 ARHGEF7 CRK CRKL EGFR FGF10 FGF3 FGFR3 GNA13 ID1 PDGFRA PIK3CA PIK3CD PIK3R1 PIP4K2A PTK2 RAF1 ROCK2 SOS1 SRC
Column: supp_079615.123_Supplemental_Table_S1.docx-0-Column1
Caption: Supplemental Material

Paper: PMC10187669
